Gene lists read by software from the paper's tables and supplementary files (Rummagene). Names were converted to human gene symbols, whatever the organism studied; row order is not kept.

Genes (42): ENC1, GAN, IVNS1ABP, KEAP1, KLHL1, KLHL10, KLHL11, KLHL12, KLHL13, KLHL14, KLHL15, KLHL17, KLHL18, KLHL2, KLHL20, KLHL21, KLHL22, KLHL23, KLHL24, KLHL25, KLHL26, KLHL27, KLHL28, KLHL29, KLHL3, KLHL30, KLHL31, KLHL32, KLHL33, KLHL34, KLHL35, KLHL36, KLHL38, KLHL4, KLHL40, KLHL41, KLHL42, KLHL5, KLHL6, KLHL7, KLHL8, KLHL9
Column: jci-135-176655-s064.xlsx-Figure_1A-Unnamed_0

Paper: PMC12259267
